Gene lists read by software from the paper's tables and supplementary files (Rummagene). Names were converted to human gene symbols, whatever the organism studied; row order is not kept.

Genes (6): AK1 CACNA2D2 ESYT3 NFIX SELENBP1 SNX30
Column: mmc1.docx-1-Target
Caption: Supplementary data 1

Genes (97): ABCA3 ABI3BP ACOXL ACSM5 ADGRD1 ADGRF5 AGER AK1 ALDH2 ANKRD44 APOBR ARHGAP44 ATP13A4 BTG2 BTNL9 CACNA2D2 CALCOCO1 CAT CBFA2T3 CBX7 CD300LG CD302 CD37 CGNL1 CHRDL1 CLEC3B CPAMD8 CYP4B1 DENND3 DLEC1 DPEP2 DRAM1 EFCAB6 EFCC1 EMCN ENTREP1 ESYT3 FBP1 FOS GAS2L2 GGTA1 GNG7 GPIHBP1 HLA-DRA HLF HSD17B13 HSD17B6 HSPB7 ICAM4 IL11RA INPP5K JAML KAT2B KIAA0408 LNX2 LRP2BP LTC4S MAP6 MOCS1 MUSTN1 MYH11 MYOZ1 N4BP2L1 NFIX NR3C2 P2RY12 PPIL6 PXMP4 PYGM RASGRF1 RASGRP2 RILPL2 RS1 RSPO1 SCN2B SELENBP1 SFTPD SIDT2 SLC14A1 SLC46A2 SLC5A9 SLFNL1 SNX25 SNX30 SPATA18 SPN ST6GALNAC6 SULT1A1 SYT15 TOGARAM2 TSPAN32 TTC16 VEGFD VIPR1 VSIG2 ZBTB4 ZMYND15
Column: mmc1.docx-5-Gene_Symbol
Caption: Supplementary data 1

Paper: PMC9449502
